Paper: PMC12962898
Gene lists read by software from the paper's tables and supplementary files (Rummagene). Names were converted to human gene symbols, whatever the organism studied; row order is not kept.

Column: Supplementaryfile1.xlsx-Sheet1-Targets
Genes (607): ACTB, LY96, GSS, IL17A, CACNA2D1, TGFB2, CA2, F2R, AURKA, CDK4, NFE2L2, PYGM, CTNNB1, AMFR, CXCL12, HTR2C, GABRA2, KIF20A, CDKN1C, CLDN4, ENPP2, CALCR, HSPA4, STUB1, CTSS, MME, CYP27B1, PPARD, CASP7, VWF, CYP2B6, DNM1, ITGAV, NR3C1, BCL2A1, LYN, NF1, SRC, BIRC5, RRM1, BCL2, IKBKB, BDNF, MTOR, SRD5A1, TP53, MELK, LDLR, PGR, RUNX2, H3C12, ADK, GRB2, CHEK1, HTR2A, CDKN1B, TF, BCL2L11, GSTP1, GRK2, BRCA1, MAP3K8, SAMD3, MITF, LPAR4, PLAU, CFTR, HRNR, IL18, PIM1, SLC6A4, RS1, HSPA5, LYPLA1, ABCB1, IL4, HIF1A, SPP1, MARK1, SHC1, GPR55, CD44, PKM, CXCR4, SOD1, ROCK2, MAPK3, MMP2, CDC20, PTK2, FGF2, HAO1, GRIN2A, STAT3, ADH1C, STK11, KIT, UBC, CDKN2A, ICAM1, CHRND, GCLM, PRKCD, CALM1, CD34, NTRK1, KRT33B, PDGFRA, PARP1, CXCL6, C3, FLT3, FGFR2, PTGS1, HADH, PPARA, ERN1, ADORA1, BCL2L1, IGF1R, ADRA1B, HDAC6, PTGS2, SELP, RPS15, MAP2K2, YWHAG, BAX, PRSS1, HMOX1, DLG4, ATP1A1, H4C13, ALB, SLC2A1, NR4A1, UGT2B7, ACHE, SLC17A7, CASP8, NCAM1, AKR1B1, CHRNA7, FASLG, CYP2C19, BCL3, MMP7, XPO1, MAOB, SHBG, AKT1, KCNMA1, CYBB, SMAD4, GRM8, OPRD1, TYK2, TLR4, REN, NFKBIA, TLR9, ALOX5, MAPK8, FYN, SELE, HSPB1, SREBF1, MMP3, STAT6, GRIA2, APOB, RPS27A, PRKCZ, PA2G4, CHRNG, CYP1A2, NCOR2, CXCL2, PLA2G4A, CCL8, CREBBP, KAT5, NGF, IRS1, CYP17A1, PLCG1, HCK, AGTR1, VCAM1, HSD11B1, INSR, CCNB2, F2, EDN1, MYC, GNB1, VTN, ADORA2A, BMP7, STAT4, CASP9, VCP, IL1R1, CTSB, MMP1, CD40LG, CD4, HPGDS, SOD2, PIK3CG, APOE, KRT33A, PLG, CHRNB1, CA9, TYROBP, AHR, MAP3K5, PPARGC1A, HMGCR, SLC6A3, PTEN, CHRNA1, NCSTN, EGF, ANO1, PIK3CB, IL1B, CAT, SOS1, EGR1, EDNRA, H2AC20, PYGB, MMP8, CDK1, HRAS, ITGB2, ACE2, CLTC, DRD2, KIF11, TERT, SCN5A, PGK1, LPAR2, NR1H3, NQO1, RAC1, ATP1B1, RARA, PTPN11, RAP1A, PLD2, ALOX12, PLK1, ADORA2B, CYP19A1, BCHE, PRKCB, SLC6A2, NLRP3, CHRM1, NCOA1, GSTM2, MAPT, PMS2, PIK3R4, EIF5A, PTPRC, HSP90B1, LPAR5, CCR2, MMP14, CRP, MAOA, HDAC3, CACNA1A, ADAM17, SMAD3, PIK3R1, H2BC11, PRKN, ITGB7, GSTA3, CSNK2A1, MAPK1, MIP, TEK, GRM5, DNMT3A, EGFR, PNP, ERBB4, CTSD, GABRA1, GAPDH, GPR35, STAT5A, ALDH2, XDH, PAK1, SOCS2, AURKB, CYP3A4, FAF2, FGF1, DRD5, NUF2, TYMS, RPL5, IDH1, UBE2C, ITGB1, CYP2E1, UBE3A, NCOA2, LTF, FOS, KRT34, SP1, PDE4A, TNFRSF1B, ADRB2, PTAFR, ME1, OLA1, NR1H2, CASP1, ADRA2A, SATB2, EPHX2, ELANE, CDK2, HPGD, HTR4, SMAD2, MDM2, CDK5, RHOA, CDC42, IL16, SLC4A2, AKR1B10, HSPA1A, IL1R2, ATM, ACTA2, NRAS, PLA2G2A, XIAP, COL1A1, KEAP1, ALK, SIRT1, CES1, ODC1, CXCL1, CAV1, MMP13, HTR1A, ADIPOQ, CDKN1A, DRD4, PDPK1, SHH, TOP2A, CACNA1C, LRRK2, PRKCE, CNR1, NOS2, MAP3K14, SMAD5, SIRT2, IL10, BRCA2, WNT1, MET, CASP4, NTRK2, GNAS, E2F1, AXL, PIK3CA, CENPF, FAAH, FCER1A, BACE1, CCR5, CHUK, ITGB3, FOXP2, SCD, ADCY6, NFKB1, ASPM, TP63, PRKACA, TLR2, CCNE1, BAD, EP300, FBF1, MUC1, HSP90AA1, FLT1, IRF1, ERAP1, TYR, FASN, KMO, CX3CL1, CCNB1, MCL1, VIM, PTPN6, TRAF2, AKT3, LPAR3, PFKFB3, CDH2, ACACA, TTR, EIF4E, CXCR2, ABCA1, IHH, LPAR1, MAPK14, H2AC4, SYVN1, ADRB3, MYD88, RAC2, TGFB1, CUL3, DPP4, OPRM1, KRAS, CYP2C9, JAK3, KIF23, AKAP9, ABL1, MPO, SEC24C, NOX4, MMP9, VCL, CDH1, VEGFA, B2M, TNF, LIN9, BECN1, ADA, CCND1, HGF, ZAP70, CCL2, GCK, SNCA, CXCL8, HMGB1, AKT2, FGR, SERPINA6, IGFBP3, FEN1, IGF1, CPT1A, PDE3A, NR1I2, IL2, ESR2, SERPINE1, CCN1, DHFR, VDR, HDAC1, CCL5, PDE4B, ADRA1D, FGFR1, NR3C2, TRPV1, ACLY, PTK2B, PGF, GSK3B, MAP2K1, IL6, RELA, BMP2, ESR1, ITGAL, SYK, CCL11, HSPA8, ABCG2, LGALS3, HSD17B1, CREB1, ERBB2, CASP3, INS, XCL1, PDGFRB, RAF1, SQLE, CHRM2, TXLNA, IFNG, KISS1R, AR, CTSK, JAK2, PSEN1, RPS6KB1, PYGL, RORA, FN1, TPX2, CYP2C8, CYP11B1, GAA, AGER, HDAC9, JUN, ABCC1, BLM, BRD4, BCKDHA, TTK, AKR1C3, CYP2D6, PPARG, FAP, CDK6, PTPN1, CCNA2, RB1, DNMT1, RXRB, PRKDC, HDAC4, GSTM1, ADRB1, LTA, CYCS, EPHA2, JAK1, EIF4G1, COL3A1, FOXO1, BRAF, CXCL10, LPL, GABRG2, FOSL1, EPHX1, CAMP, HSPA2, KDR, PRKCA, TIMP1, LEP, CA12, HSP90AB1, IL2RA, APP, HTR1B, COMT, ACO1, FABP1, LPAR6, PLAT, C5, RXRA, MFGE8, PRKCH, TNFSF11, ANXA5, MAPK10, NOS3, IDO1, MCM2, IL1A, LCAT, SLC1A1, LCK, PIK3CD, SIRT3, XAF1, STAT1, SFTPC, KRT81, TLR6, THBS1, LCN2, CYP1B1, ACE, CYP1A1, LBP, NOS1, RAPGEF3
